Paper: PMC3494662
Gene lists read by software from the paper's tables and supplementary files (Rummagene). Names were converted to human gene symbols, whatever the organism studied; row order is not kept.

Column: pone.0049084.s004.doc-0-Gene
Caption: both genotypes. Bovine gene sequences were obtained from UCSC genome browser and PCR primers (**Table S1**)  Primers used in RT-qPCR study. (DOC)  Click here for additional data file
Genes (10): QTMAN, ACTB, H2AZ1, KYNU, YWHAZ, FOXL2, SOHLH1, DDX4, SYCP1, ZEB2
